Paper: PMC12611713
Gene lists read by software from the paper's tables and supplementary files (Rummagene). Names were converted to human gene symbols, whatever the organism studied; row order is not kept.

Column: Table2.xlsx-Sheet_1-Only_Training_Database
Genes (68): APOBEC3B ARHGAP11A CA9 CAPN13 CCBE1 CELF2 CENPW CITED4 CNFN COL26A1 CRABP1 CRISP3 CXCL17 DEPDC1B DLX5 DLX6 DTL DZIP1 FAM107A FGF18 FMOD FOXJ1 GAB2 GLYATL2 HOXB8 ID4 IFI6 KIF23 KNDC1 KRT16 KRT17 KRT5 KRT6A LAPTM4B LEFTY1 LOXL4 MAL MAP6 MMP11 MSX1 NACC1 NXPH4 ORC1 PAEP PBX3 PCP4 RAD51AP1 RAI2 RHEX S100P SCX SLC16A9 SLC34A2 SLC7A2 SMIM22 SPART ST6GALNAC6 STMN3 STXBP6 TBX2 TIMELESS TLE4 TNFAIP2 TNNC1 TSPAN1 TUNAR WNT4 WNT7A

Column: Table2.xlsx-Sheet_1-Only_Validation_Database
Genes (279): ABLIM3 ACOX2 ACTN1 ADGRF5 ADGRL4 AFAP1L1 AHNAK2 AMOTL2 ANKRD22 ANO6 ANO9 ANTXR1 ANXA6 AOPEP APOL3 APOLD1 ARHGAP23 ARHGEF15 ATP1A2 ATP2B4 ATP8B2 BAG2 BCL6B BHMT2 BICDL2 BTG2 C1QTNF2 C1R C6orf132 CA3 CALCOCO1 CALCRL CAP2 CCDC3 CCM2L CCNF CD200 CD248 CD93 CD99L2 CDC25A CDC42BPG CDH11 CDK2AP2 CGN CGNL1 CHMP4C CHRD CLEC14A CNKSR1 CNTNAP1 COL5A1 COL6A1 COL6A2 COMTD1 COXFA4L3 CPA3 CPXM2 CSPG4 CSRNP1 CSTB DAB2 DCHS1 DHCR24 DIO3 DKK3 DNAJB5 DSTN ECSCR EDIL3 EFNA3 EGFL7 EGR3 ELK3 EMP1 EMP3 ENPEP EPHA1 EPN3 EPS8L1 EPS8L2 ERG ESAM FAP FGD5 FGL2 FIBIN FILIP1 FOXO4 FREM1 FYCO1 FZD7 GALNT6 GATA5 GDF7 GFRA1 GGT6 GIMAP1 GIMAP4 GJC2 GLIPR1 GMDS GMIP GNAZ GNG12 GPM6A H2AC20 H2AC25 H2BC4 H2BC5 H4C8 HEG1 HEPH HEYL HOMER2 HOXD10 HOXD9 HSPB3 HTRA3 IFFO1 IGIP INPP5A ITGA11 ITGA7 ITGA8 ITPKB JUNB KANK3 KCNB1 KLHL13 LAMTOR2 LDB3 LGI2 LRCH2 LRRC32 LSM4 LTBP1 LTBP2 LUM LYNX1 LYPLAL1 LYVE1 MAB21L4 MAN1C1 MAP7 MAPK13 MAPK15 MARCKSL1 MARVELD1 MCRIP2 MEIS2 MEOX1 MRC2 MREG MTFP1 MYO10 MYOC NAP1L2 NDNF NECAB1 NEURL1B NFASC NHERF1 NIBAN1 NLGN2 NLGN3 NR4A2 NRIP2 NRP2 NRXN2 NUDT10 NUDT11 OSR1 OVOL2 P3H3 PABPC1L PCDHB4 PCDHGC3 PDE7B PDGFD PDIA4 PDLIM7 PEAR1 PER3 PHLDB2 PIANP PIP4P2 PJA2 PLEKHH2 PLPP1 PLPP3 PLPP7 PLS1 POPDC2 PPIF PPP1CA PPP1R14B PPP2R2C PRDM8 PRRG2 PRSS23 PTPN6 PTPRB RAB11FIP4 RAB31 RAB9B RAMP2 RAP2C RASD2 RASIP1 RASL11A RASSF7 RBFOX2 RBPMS RBPMS2 RCAN2 RGL3 RGMA RGS5 RHOB RHPN2 RIPOR3 RNF144A ROMO1 RTKN RUNX1T1 RUSC2 S1PR3 SAMD10 SAMD4A SGPP2 SH3PXD2A SHANK3 SHE SLC22A17 SLC25A25 SLC4A11 SLC7A3 SLC8A2 SLCO2A1 SLIT3 SLITRK3 SLMAP SMARCA2 SNAP25 SOX18 SOX7 SPAG4 STK26 STOM SVEP1 SYTL1 TACR2 TAMALIN TBC1D2B TCEAL5 TCEAL6 TFCP2L1 TIE1 TM4SF18 TMC4 TMEM204 TMEM240 TMEM252 TMEM35A TMEM88 TMPRSS2 TPSAB1 TRPC4 TSPAN33 TUBB4B TUBB6 TUSC1 UBE2S UNC93B1 VAMP5 VGLL3 WSCD2 ZBTB4

Column: Table2.xlsx-Sheet_1-Diabetes_AND_Training_Database_NOT_Validation_Database
Genes (32): ADM ALPL ANPEP AOC1 CA2 CCL20 CD22 CLU COL9A2 CP CXCL1 FOXO1 GGT1 IDO1 IRS2 LAMA2 LCN2 LDHA MEST MMP12 MUC1 NQO1 PRSS2 PTGDS S100A8 S100A9 SAA1 SERPINA1 SERPING1 SLPI SOX17 SPDEF

Column: Table2.xlsx-Sheet_1-Diabetes_AND_Validation_Database_NOT_Training_Database
Genes (76): A2M ABCG1 ADAMTSL1 ADCY5 ALDH1B1 ANGPTL2 ANK2 APOC1 CACNA1C CD34 CDH5 CDON COL3A1 CTSG DLC1 DMPK DST EDNRB EGR2 EPAS1 EXOSC4 EZR FLT4 FNDC5 FUT2 GJA4 GJC1 GPR161 HAAO HBEGF HSPB2 IDH1 IGFBP7 IKBKE IL6 IL6ST ILK IRF7 JUN KCND3 KCNH2 KLF5 KLF6 LRP1 MAPK10 MCAM MIF MPRIP MYOM1 NES NGF NGFR NID1 NPY1R NR4A3 PDE5A PECAM1 PYGM REEP1 ROBO4 SAT1 SELE SLC2A3 SYK SYNPO TFPI TFRC TGFB3 TGFBR2 THBD TIMP3 TNFSF12 TSPAN7 TSTD1 TYMP VCL

Column: Table2.xlsx-Sheet_1-Training_Database_AND_Validation_Database_NOT_Diabetes
Genes (599): ABCA8 ABHD11 ABI3BP ABRACL ACKR1 ACTA2 ADAM33 ADAMTS1 ADAMTS5 ADAMTSL4 ADAMTSL5 ADGRA2 ADM2 AFAP1L2 AHNAK AKAP12 ALDH1A1 ALDH1A2 ALDH3B2 ANGPTL1 ANKRD29 ANTXR2 AOX1 AP1M2 APBB1 APOBEC3C ARHGAP6 ARHGEF16 ARHGEF25 ARMCX1 ASB2 ASF1B ASPN ATOH8 ATP1B2 AURKA AURKB B3GNT3 BIK BMERB1 BNC2 BOC BSPRY BUB1 C11orf96 C14orf132 C1QTNF1 C1QTNF7 C1S C1orf210 C3orf70 C7 C8orf88 CA11 CALD1 CALHM2 CAMSAP3 CAVIN2 CAVIN3 CBLC CBX2 CBX6 CBX7 CCDC167 CCDC69 CCDC80 CCL14 CCN5 CCNB2 CCNE1 CCNO CD24 CDC20 CDC25C CDC42EP3 CDC42EP5 CDC45 CDC6 CDCA2 CDCA3 CDCA5 CDCA8 CDCP1 CDK1 CDO1 CDT1 CENPA CENPF CENPM CENPU CEP55 CES1 CFL2 CHRDL1 CHRDL2 CILP CITED2 CKS2 CLDN3 CLDN4 CLDN5 CLDN7 CLEC2B CLEC3B CLIC2 CLIC4 CLIP3 CLMP CNN1 CNRIP1 COL14A1 COL15A1 COL16A1 COL4A6 COL6A3 COLEC12 COPZ2 CORO2B CPED1 CRACR2B CRB3 CRIM1 CRISPLD2 CRYAB CSDC2 CSRP1 CTSO CTSV CYBRD1 CYS1 CYYR1 DACT3 DBNDD1 DDR2 DDX39A DENND2A DENND2B DIPK1A DIPK2B DIRAS1 DIXDC1 DLGAP5 DNAJB4 DPP3 DPP6 DPT DPYSL2 DPYSL3 EBF1 EBF4 ECE2 ECM2 ECRG4 ECT2 EFHD1 EFNA4 EFS EHD2 EIF4EBP1 ELF3 EMCN EMILIN1 ENPP2 EPDR1 EPHB6 ERFE ESPL1 ESRP1 ESRP2 EVA1C EVPL F10 F11R FAM110A FAM110D FAXDC2 FBLN5 FBXL22 FBXL7 FBXO17 FBXO32 FEN1 FERMT2 FHL1 FHL5 FILIP1L FKBP7 FOSB FOXL2 FOXL2NB FRMD6 FXYD1 FXYD3 FXYD6 FZD4 GALNT17 GASK1B GEM GFUS GGH GIMAP6 GIMAP7 GIMAP8 GINS1 GINS2 GLT8D2 GNA14 GNG11 GNG7 GOLT1A GPRASP1 GPRASP2 GRHL2 GRIN2D GSPT2 GSTM5 GTSE1 GUCY1A2 GYPC H1-2 H2AC8 H2AX H2BC9 H3C10 H3C4 HAND2 HAPLN3 HES6 HGD HIC1 HILPDA HJURP HLF HMGB3 HNMT HOXB9 HOXD8 HSD17B11 HSD17B6 HSPA12B HSPB6 HSPB7 HSPB8 HTR2B IGFBP6 IGSF9 IGSF9B IL4I1 INMT IQANK1 IQGAP3 IRAG1 ISG15 ISLR ITM2A JAM2 JAM3 JCAD JPH2 JPH4 JPT1 JSRP1 KCNE4 KCNMB1 KCTD12 KDF1 KIF18B KIF20A KIF2C KIF4A KIFC1 KLF9 KPNA2 KRT23 KRT8 KRTCAP3 LAD1 LAMA4 LARGE2 LAYN LDB2 LGI4 LHFPL6 LIFR LIMS2 LIX1L LLGL2 LMCD1 LMOD1 LONRF2 LPAR2 LRRC4B LRRN4CL LSR LTBP4 MAGEH1 MAL2 MAMDC2 MAP2K6 MAP3K20 MATN2 MBNL2 MCM2 MCM4 MDFIC MEDAG MEIS3 MELK MESP1 MEX3A MFAP4 MFAP5 MISP MKI67 MMP28 MMRN1 MMRN2 MND1 MRGPRF MSRB3 MT1F MT1G MXRA7 MXRA8 MYADM MYBL2 MYCT1 MYH11 MYL9 MYOCD NAP1L3 NBL1 NCAPG NCAPH NCMAP NDP NDRG2 NECTIN4 NICOL1 NME1 NMU NOSTRIN NPR1 NR2F1 NR2F2 NR2F6 NUF2 NUP210 NUSAP1 NXPH3 OCIAD2 OGN OIP5 OLFM1 OLFML1 OLFML2A OLFML3 OMD ORC6 OSBPL1A OSR2 PAFAH1B3 PAGE4 PALM PAMR1 PAQR4 PARM1 PAX8 PBK PCDH18 PCLAF PDE2A PDGFRL PDLIM3 PDZD4 PDZRN3 PEG3 PER1 PGAP4 PGAP6 PGD PGM5 PHLDA2 PHYHIP PI15 PI16 PI3 PID1 PIMREG PITX1 PKMYT1 PKP3 PLAC9 PLIN4 PLK1 PLN PLSCR4 PNP POC1A PODN PODXL2 PPP1R12B PPP1R14A PPP1R3C PRAME PRELP PRICKLE2 PRIMA1 PRKAR2B PROCR PROM2 PROS1 PRR11 PRR15L PRR36 PRR7 PRRX1 PRSS22 PRSS8 PRUNE2 PSAT1 PSD PTGER3 PTGFR PTN PTTG1 PWWP3B RAB23 RAB25 RAB3IL1 RAC3 RACGAP1 RAMP1 RAP1GAP RASL12 RASSF2 RASSF8 RBBP8NL RBM24 RBM47 RBP7 RCC2 RDH10 REM1 RERG RERGL RFTN1 RGS2 RHOJ RHOV RHPN1 RIPK4 RIPOR2 RMI2 RNF183 RPRM RPS6KA1 RRM2 RSPO1 RSPO3 S100A11 S100A2 S1PR1 SACK1D SACK1H SAPCD2 SBK1 SCARA3 SDF2L1 SEL1L3 SELENOM SERINC1 SERINC2 SERTM1 SERTM2 SETD7 SFN SFRP1 SGCA SGCE SH3BGRL SH3BP5 SHC2 SHISAL1 SKA1 SKA3 SLC16A2 SLC16A3 SLC24A3 SLC25A10 SLC25A39 SLC29A2 SLC33A2 SLC39A4 SLC7A5 SMIM10 SMOC2 SMPDL3B SMTN SNCAIP SNCG SNED1 SOX15 SPAG5 SPARCL1 SPC24 SPC25 SPEG SPINT1 SPINT2 SRPX SSC5D SSPN ST14 STC2 STON1 STXBP1 STXBP2 SULF2 SULT2B1 SUSD3 SVIL SYDE1 SYNE4 SYNM SYNPO2 SYTL4 TACC1 TACC3 TACSTD2 TAGLN TBL1X TBX3 TCEAL1 TCEAL2 TCEAL3 TCEAL4 TCEAL7 TCF23 TEDC2 TEF TGFB1I1 THRA TIPARP TIPE3 TJP3 TK1 TLCD1 TM7SF2 TMEM125 TMEM132A TMEM132C TMEM200A TMEM200B TMEM238 TMEM47 TMOD1 TMPRSS13 TMPRSS4 TMSB10 TMT1A TNFRSF18 TNS1 TNS2 TOP2A TPSB2 TPX2 TRAF4 TRIP13 TROAP TRPM2 TSHZ3 TSPAN18 TSPAN2 TSPYL5 TTK TTYH3 TUBA1C TWIST2 UBE2C UHRF1 UST VAMP2 VAMP8 VAV3 VAX2 VSIG2 VSIR VSTM4 VTCN1 WFDC2 ZBTB38 ZCCHC12 ZCCHC24 ZDHHC12 ZFP36 ZFPM2 ZNF521 ZWINT

Column: Table2.xlsx-Sheet_1-Diabetes_AND_Training_Database_AND_Validation_Database
Genes (186): ABCB1 ABCC9 ABCG2 ACTG2 ADH1B AEBP1 AKT3 ANLN AOC3 APOD AQP1 AQP5 AR ATF3 AVPR1A AXL BAIAP2L1 BCHE BCL2 BIRC5 BUB1B CACNA1H CASQ2 CAV1 CAV2 CAVIN1 CCL21 CCN1 CCN2 CCNA2 CCNB1 CCND2 CDH1 CDH13 CDKN2A CDKN3 COX7A1 CPE CPQ CTSF CTSK CXCL12 CYBA CYP1B1 DCN DES DMD DPYD DSP DUSP1 E2F1 EDNRA EFEMP1 EGR1 ENO1 ENPP1 EPCAM ERBB3 ESPN EXO1 EZH2 F2RL1 FASN FBN1 FGF2 FGF7 FLNA FLNC FOS FOXM1 GALE GAPDH GAS1 GAS6 GATA6 GDF15 GLI3 GPIHBP1 GPT2 GSN HK2 HMGA1 IDH2 IGFBP4 IGFBP5 IL33 IRS1 ITPR1 JAZF1 KANK2 KCNJ8 KCNMA1 KDR KIF11 KIF1A KLF2 KLF4 KRT18 KRT7 LEFTY2 LEPR LMNB1 LPP MAF MAOB MASP1 MEF2C MGP MITF MMP9 MYH14 MYLK NCAM1 NDN NEK2 NEXN NPR2 NR3C1 NR4A1 PALLD PBX1 PDE8B PDGFRA PDGFRB PDK4 PGR PKD2 PKM PLAT PMP22 POSTN PPM1K PRC1 PRKG1 PRNP PTGIS PTH1R PTPRN2 PYCR1 RAD51 RAD54L RARRES2 RECK RECQL4 RNASEH2A SCD SCNN1A SDC1 SELENOP SELP SERPINF1 SFRP4 SLC22A3 SLC2A1 SLC2A4 SLC52A2 SNAI2 SNCA SOCS2 SOD3 SORBS1 SPP1 SPTBN2 STAT5B SYNE1 TEK TFAP2A TGFBR3 TGM2 THBS1 THBS2 TIMP2 TMEM119 TNXB TPI1 TPM1 TPM2 TRH TRPC1 TUB TXNIP TYMS UBE2T UCP2 WT1 ZEB1

Column: Table6.xlsx-Sheet1-Table_S6_Primer_used_for_qRT-PCR
Genes (6): CDKN2A GAPDH GSN PGR SELENOP TRPC1
